Paper: PMC9612007
Source: Rummagene, which extracts columns of genes from supplementary tables. Genes are given as human symbols even where the study used another organism, and not in the table's order.

Column: micromachines-13-01781.nxml--Coating_Name
Caption: SCMT09T308 tool with a rake angle of 15° and a clearance angle of 7°. **Table 2**  Processing parameters of tested coatingsACFNCMGHHDHS
Genes (5): ASAH1 FN1 HTT MAP3K14 MCAT
